Paper: PMC5794831
Gene lists read by software from the paper's tables and supplementary files (Rummagene). Names were converted to human gene symbols, whatever the organism studied; row order is not kept.

Column: 432_2017_2548_MOESM1_ESM.docx-0-Supplemental_Table_1_List_of_KEGG_NF_Kappa_B_Signaling_Pathway_Genes_1
Caption: Supplementary material 1 (DOCX 49 KB)
Genes (95): ATM BCL10 BCL2 BCL2A1 BCL2L1 BIRC2 BIRC3 BLNK BTK CARD10 CARD11 CARD14 CCL13 CCL19 CCL21 CCL4 CCL4L1 CCL4L2 CD14 CD40 CD40LG CFLAR CHUK CSNK2A1 CSNK2A2 CSNK2A3 CSNK2B CXCL12 CXCL2 CXCL8 ERC1 GADD45B ICAM1 IGH IKBKB IKBKG IL1B IL1R1 IRAK1 IRAK4 LAT LBP LCK LTA LTB LTBR LY96 LYN MALT1 MAP3K14 MAP3K7 MYD88 NFKB1 NFKB2 NFKBIA PARP1 PIAS4 PIDD1 PLAU PLCG1 PLCG2 PRKCB PRKCQ PTGS2 RELA RELB RIGI RIPK1 SYK TAB1 TAB2 TAB3 TICAM1 TICAM2 TIRAP TLR4 TNF TNFAIP3 TNFRSF11A TNFRSF13C TNFRSF1A TNFSF11 TNFSF13B TNFSF14 TRADD TRAF1 TRAF2 TRAF3 TRAF5 TRAF6 TRIM25 UBE2I VCAM1 XIAP ZAP70

Column: 432_2017_Article_2548.nxml--Gene_name
Caption: Of the total 76 miRNA:mRNA associations from these 16 genes and **4**  Summary of NF-κB signalling pathway gene expression and miRNA associationsPLCG1CXCL12TRAF5CD40, ZAP70, CCL21CXCL12, TNFRSF11A, IL1R1CXCL12, CCL21CCL21CCL13TNFRSF11APLCG1, TNFRSF11ABTK, CD40, CCL21, PRKCB, PLCG2CSNK2A2PLCG1,CSNK2A2, TRAF5, PLCG1, TRFRSF11A, BCL2L1PLAU
Genes (16): BCL2 BCL2L1 BTK CCL13 CCL21 CD40 CSNK2A2 CXCL12 IL1R1 PLAU PLCG1 PLCG2 PRKCB TNFRSF11A TRAF5 ZAP70
